Source: Rummagene, which extracts columns of genes from supplementary tables. Genes are given as human symbols even where the study used another organism, and not in the table's order.

Genes (24): ALPK2, ATP8B1, BIRC6, CDYL, DNAJC3, DSP, EPHA4, ETV6, FAM50B, FARS2, FBH1, GLRA3, KCNS2, MMP20, NEDD4L, NME7, ORC4, PXDC1, RBFOX3, SLC22A23, ST8SIA6, TOX, TTC27, ZMYM5
Column: fgene-10-01012.nxml--Candidate_gene
Caption: FI, including nine SNPs for FI_L12, one for FI_L23, and eight for FI_L34 ( **Table 2**)  The GWAS results at genome significant level for FI of different parities using GBS data in pigsETV6HOXB7/HOXB8/HOXB9/MIR196A-1GSTA4/RF00100/ICKFBH1BORA/DIS3/PIBF1ALPK2NEDD4LRF00100ATP8B1TTC27BIRC6KCNS2RF00026HSF4/B3GNT9/TRADD/NOL3/KIAA0895L/C16orf70SLC22A23PXDC1FAM50BCDYLPPP1R3G/RPP40FARS2DSPST8SIA6RBFOX3GLRA3ORC4LSM11/THG1LNME7TOXCBL/MCAM/RNF26DNAJC3EPHA4SLC1A6/LOC100736663/LOC100523890MMP20ZMYM5

Genes (45): ACVR2A, ADRA1A, AHI1, ATG10, BCL2L13, BTBD3, CACNA1S, CAPN14, CDYL, CFAP46, CPQ, CTNNA3, DGKI, DRD2, ENTREP2, ERMP1, GLRA3, INTS10, LTBP1, MANBA, MAPT, OR1I1, ORC4, PALMD, PBX3, PCDH15, PPP2R5E, PXDC1, RPA1, SLC22A23, SLC2A9, SP2, SPATA17, SRGN, STK35, TBC1D32, TPH2, TRPM1, TTC29, UBB, USP18, VAC14, VIP, WSB1, YPEL2
Column: DataSheet_1.docx-1-Candidate_gene
Caption: were used in this study, where N is the number of analyzed SNPs ( **Supplementary Table 1**)  Click here for additional data file

Paper: PMC6813215
